Paper: PMC3198061
Gene lists read by software from the paper's tables and supplementary files (Rummagene). Names were converted to human gene symbols, whatever the organism studied; row order is not kept.

Column: 2802.nxml--Upregulated_in_CLS_individuals
Caption: between the CLS+ and CLS− groups based on a detection P value < 0.05. **Table 2**  Top 15 up- and downregulated genes in CLS+ compared with CLS− individualsUnigene official gene symbolKRT15CIDEACOBLCOL6A6CEACAM6S100PGSDMBCISHALDH3B2ADH1AIRS1FHOD3IRS2RAP1GAPADH1B
Genes (15): HP PLA2G7 HMOX1 PLA2G2A IFI30 CLIC6 SLC2A5 IL1RN PRND ACP5 MMP9 LBP ITGAX SPP1 CHI3L2

Column: 2802.nxml--Unnamed_4
Genes (15): KRT15 ALDH3B2 COBL S100P IRS1 CISH CIDEA FHOD3 CEACAM6 COL6A6 ADH1A ADH1B RAP1GAP IRS2 GSDMB
